Paper: PMC12400054
Gene lists read by software from the paper's tables and supplementary files (Rummagene). Names were converted to human gene symbols, whatever the organism studied; row order is not kept.

Column: CAS-116-2547-s001.docx-2-Gene_Symbol; CAS-116-2547-s001.docx-5-Gene_Symbol
Genes (154): A2M, ABTB2, AFM, AFP, AHSG, ALB, ALDH1A1, ALG9, ALPG, AMBP, AMPD2, AMY2B, ANGPTL3, ANKRD17, ANKRD52, APOH, ATP1B1, ATP6AP1, BRIX1, C1QTNF3, C1orf50, C3, C4A, C7, CAVIN3, CCDC80, CDIP1, CFAP36, CIAO2A, CKM, CLIC2, COG5, COL2A1, COL3A1, COMP, COX15, COX7A2L, CPS1, CRELD2, CTDSPL2, CTNNBL1, CTSD, EIF1AX, FBLN1, FBXO17, FERMT1, FGB, FGL1, FHIP2A, FKBP7, FKBP9, FN1, FTH1, FTL, FTO, GC, GDA, GNG12, HACL1, HBG1, HEXIM1, HNRNPU, HOOK1, IGLL5, IPO9, ITIH1, ITIH2, ITIH3, ITIH4, KDSR, KRT2, LETM2, LIPA, LRP12, LTBP4, LTF, MAP3K2, MICB, MIS12, MPZL1, MRRF, MRS2, MTR, NAPA, NDUFAB1, NUDT2, NXN, PAH, PCLO, PCSK9, PCYOX1, PDE7B, PDK3, PET100, PIP4K2A, PLEK, PLTP, PM20D2, POC1B-GALNT4, POSTN, PPARD, PPM1H, PPP6R2, PRPS1, PTEN, RAB27B, RAB31, RAPH1, RASSF5, RBBP7, RBP4, RCN2, RPE, S100P, SCD, SEMA3B, SEMA4B, SERPINB2, SERPINB5, SERPINF1, SERPING1, SH2D4A, SHARPIN, SHOC2, SKP1, SLC25A11, SLC25A13, SLC35A2, SMARCD1, SOD2, SPTBN1, SQSTM1, SRPK2, STMP1, TAF7, TF, TFG, TGDS, TIMP3, TLE3, TMEM200A, TMEM59, TMSB10, TRUB1, TSPAN3, TTR, VAMP8, VEZF1, VNN1, VPS37A, YOD1, ZBTB1, ZNF432, ZNF614
